Paper: PMC11591638
Gene lists read by software from the paper's tables and supplementary files (Rummagene). Names were converted to human gene symbols, whatever the organism studied; row order is not kept.

Column: biomolecules-14-01412.nxml-Table_1-Locus
Genes (9): PON3 PPL COL6A3 SLC25A51 MX2 INTS1 GBA3 MDFI LHX5
